Gene lists read by software from the paper's tables and supplementary files (Rummagene). Names were converted to human gene symbols, whatever the organism studied; row order is not kept.

Genes (29): ALPP, CCL20, CCNA1, CEBPA, CSRP2, CTAG1B, CTAG2, DHRS2, GAGE12I, GAGE4, GAGE6, GAGE7, GLRX, H1-2, HBA1, IRF7, KHDC1, MAGEA3, MAGEA6, MAGEA9, NPTX2, NRGN, SS18, SSX1, SSX2, SSX4, TIMP2, TKTL1, UCHL1
Column: v1.xml-TABLE_I-Gene_name

Paper: PMC3471542
